Gene lists read by software from the paper's tables and supplementary files (Rummagene). Names were converted to human gene symbols, whatever the organism studied; row order is not kept.

Genes (22): BMP4, COL7A1, FLG, GAPDH, GATA3, GRHL2, GRHL3, ITGB4, KRT1, KRT10, KRT14, KRT18, KRT19, KRT5, KRT7, KRT8, LAMB3, MSX2, TFAP2A, TFAP2C, TGM1, TP63
Column: 18_2024_5525_MOESM1_ESM.docx-1-Primers_for_RT-qPCR

Paper: PMC11671468
